Paper: PMC9917633
Source: Rummagene, which extracts columns of genes from supplementary tables. Genes are given as human symbols even where the study used another organism, and not in the table's order.

Column: jcm-12-01078.nxml--Protein
Caption: ET patients than in healthy controls, although there were no statistically significant changes (see **Table 2**)  Proteomic verification of differential proteins related to platelet activation signaling pathwayHealth GroupGPIbαSELPPF4MMP1FLNACOL1A1
Genes (5): COL1A1, FLNA, MMP1, PF4, SELP
